Source: Rummagene, which extracts columns of genes from supplementary tables. Genes are given as human symbols even where the study used another organism, and not in the table's order.

Genes (8): EXOSC8, VPS37A, TSG101, UBE2N, PDCD6IP, CHMP4B, SH3RF1, PDCD6
Column: 1471-2105-12-S8-S4.nxml--Unnamed_1
Caption: inter-curator consensus was observed for the central genes (those marked with C in Table **5**)  Example of an article containing multiple gene and specie mentions (PMC2680910)Gene namesALIXPOSHGagCHMP4BTAK-1ALG-2UbcH5cp9HCRP1TSG101p6UBC13Total genes detected

Paper: PMC3269939
